Paper: PMC10356785
Source: Rummagene, which extracts columns of genes from supplementary tables. Genes are given as human symbols even where the study used another organism, and not in the table's order.

Column: 41467_2023_39859_MOESM1_ESM.pdf-11-Marker
Caption: analyzed 16 allograft biopsies with in total 35,152 cells that passed quality control (Fig. **1a**)  Supplementary Information
Genes (16): AQP1, B3GAT1, CD14, CD163, CD209, CD4, CD68, CD69, CD8A, FOXP3, IL3RA, MRC1, NCAM1, PECAM1, SDC1, THBD
